Paper: PMC6970499
Gene lists read by software from the paper's tables and supplementary files (Rummagene). Names were converted to human gene symbols, whatever the organism studied; row order is not kept.

Column: BMRI2020-9762067.nxml--Ref_gene
Caption: based on the coefficients weighted by multivariable Cox regression analysis in the development cohort (**Table 3**)  Basic characteristics of the 14 methylation markers and their coefficients weighted by multivariable Cox regression analysis (development dataset, N = 263)TNFRSF19RIT2CACNG5KRTAP11-1ZNF154TSPYL5CPNE4MS4A7TBX4SLC5A4SULT1C2CDKL2S100A8SPRR2A
Genes (14): ZNF154, MS4A7, S100A8, KRTAP11-1, SPRR2A, TBX4, CDKL2, RIT2, CACNG5, TNFRSF19, CPNE4, SLC5A4, TSPYL5, SULT1C2
